Source: Rummagene, which extracts columns of genes from supplementary tables. Genes are given as human symbols even where the study used another organism, and not in the table's order.

Genes (18): ARHGAP24, BCL3, C15orf61, C1orf174, CCDC91, CENPK, CPOX, CYB5R4, FTH1, IGF1R, MCL1, PPP4R1, PRKX, RPLP0, SLC38A1, SLC38A2, TFRC, TYROBP
Column: 40246_2023_494_MOESM2_ESM.xlsx-Table_S5-Gene
Caption: biological factors underpinning COVID-19 disease severity, we analyzed electronic health records (EHRs) data for **2**  Additional file 2. Supplementary Tables detailing patient characteristics, miRNAs associated with ICU and ICU-associated phenotypes, and detected cis-eQTLs

Genes (197): ABCC1, ABHD14A, ACAT1, AKAP1, ANKRD13C, APBB1, APOL3, APOOL, ARF6, ARHGAP24, ARIH2, ARL5A, ARMCX5, ATXN10, B4GAT1, BACE1, BCL2, BCL3, BMPR2, BRCC3, C15orf61, C1orf174, C1orf52, C1orf74, C9orf78, CAAP1, CARS2, CCDC43, CCDC91, CD226, CD83, CDC14A, CDK17, CDK6, CDKN1A, CDKN2AIP, CENPK, CLCN7, CMPK1, CRELD1, CRYBG3, CTU2, CX3CR1, CXCR1, CYB561, CYP51A1, DNAAF5, DNAJB12, DNMT3A, DRAM1, DUSP10, DUSP2, DUT, EID2, EIF1AX, ELF2, EPB41, ETS1, EVL, EXOSC9, FAM199X, FAM219A, FAM3C, FAN1, FASLG, FGFBP2, FKBP3, FLYWCH2, FTH1, FTO, FTSJ1, GIMAP7, GNL3, GPR174, GRAP2, GRPEL2, GRSF1, GTF2H5, GZMK, HDDC2, HLA-A, HLA-DMB, HMGCS1, IFIH1, IFIT3, IL2RA, IL7R, INIP, IPO8, ISG20, KLHL20, KLHL3, KPNA3, LANCL2, LDHB, LENG8, LIN7C, LYRM7, M6PR, MAB21L2, MAPKAPK3, MARVELD1, MITD1, MOGS, MRFAP1L1, MRPL30, MRPL41, MRPL9, MTAP, MX1, MYBL1, MZT1, NAA40, NDFIP1, NEURL1, NGRN, NMRAL1, NUDT5, PARP9, PDCD4, PDCL, PDZD11, PEX26, PHF12, PHF19, PI4K2B, PIK3R1, PLEKHA1, PMAIP1, POLH, PPP1R2, PSMG2, RAB22A, RALGAPA1, RASGEF1B, RBX1, RECK, RPLP0, RPUSD3, RSAD2, SAMHD1, SARAF, SEH1L, SESN1, SH2D1A, SKIC8, SLC25A15, SLC25A23, SLC2A4RG, SLC35D1, SLC38A1, SLC38A2, SMAD7, SNAPC5, SRSF2, SSR3, STIM2, SYT11, TAF1B, TERF2IP, TFRC, TIPIN, TMEM106B, TMEM170A, TMEM209, TMEM69, TMEM9B, TMPO, TMTC3, TMX1, TNF, TOP2A, TPGS1, TPPP3, TRADD, TRAPPC2, TYROBP, UNG, USO1, USPL1, UTP18, VPS26A, WDR76, YOD1, ZBED8L, ZBTB42, ZNF101, ZNF256, ZNF266, ZNF284, ZNF367, ZNF490, ZNF551, ZNF570, ZNF579, ZNF773, ZNF791
Column: 40246_2023_494_MOESM2_ESM.xlsx-Table_S7-Gene

Genes (56): ABHD14A, AKAP1, ANKRD13C, APBB1, ARF6, ARL5A, ATXN10, B4GAT1, BACE1, BCL2, C15orf61, C1orf74, CD226, CYB561, DNAAF5, DRAM1, DUSP2, EID2, EIF1AX, ETS1, EVL, FASLG, FGFBP2, FKBP3, GIMAP7, GRAP2, GRPEL2, GZMK, HDDC2, HLA-DMB, IL7R, MAB21L2, MARVELD1, MOGS, MRFAP1L1, MRPL41, MTAP, NDFIP1, NGRN, PLEKHA1, PMAIP1, POLH, PSMG2, RBX1, RECK, SH2D1A, SLC25A23, SMAD7, SYT11, TMEM106B, TMEM9B, TNF, TPGS1, UTP18, ZBTB42, ZNF551
Column: 40246_2023_494_MOESM2_ESM.xlsx-Table_S9-Gene

Genes (22): C3, CHLSN, CMIP, CNIH3, COL25A1, COX19, CROCC, EML1, EXOC7, HNRNPM, MAPK8IP3, MGLL, NEURL1B, PPP3CA, RAB40B, RAI1, SDHB, SRP68, TMBIM1, TRMT112, WDR45B, ZFPM1
Column: 40246_2023_494_MOESM2_ESM.xlsx-Table_S11-Gene

Paper: PMC10257974
